Paper: PMC5563969
Source: Rummagene, which extracts columns of genes from supplementary tables. Genes are given as human symbols even where the study used another organism, and not in the table's order.

Column: v1.xml-Table_1-HLA_Gene
Genes (7): HLA-A HLA-B HLA-C HLA-DPB1 HLA-DQA1 HLA-DQB1 HLA-DRB1
